Source: Rummagene, which extracts columns of genes from supplementary tables. Genes are given as human symbols even where the study used another organism, and not in the table's order.

Genes (40): IL10, CCR5, DSG3, IL6, TLR8, CLDN1, IL7R, IFNG, TLR3, F11R, CCL5, CDH1, TLR4, TRAF6, IL23A, DSP, CD3G, OCLN, IL7, CXCL8, CD3E, IFNB1, TLR5, CCL2, IL22, CCR2, IFNA1, TLR7, IRF7, IL1B, IRAK2, IL17A, CLDN4, TLR1, CCL4, IL2, CXCR4, TLR2, IRF1, IRAK1
Column: v1.xml-Table_2-Genesymbol

Paper: PMC4791036
